Gene lists read by software from the paper's tables and supplementary files (Rummagene). Names were converted to human gene symbols, whatever the organism studied; row order is not kept.

Genes (530): A1CF, AADAC, ABCB1, ABCC2, ABCD3, ABCG5, ABCG8, ABHD2, ACCSL, ACE, ACE2, ACER1, ACSL5, ACTA1, ACTG2, ADAMTS4, ADCY8, ADGRG6, ADGRG7, ADRA2B, AEBP1, AFF4, AGAP3, AGMO, AGXT2, AHDC1, AMIGO1, AMIGO3, AMN, AMOTL2, AMPD3, ANKRD39, ANKRD66, ANKRD9, ANXA13, AOC3, AP3B2, AQP11, AQP7, ARFGEF2, ARFGEF3, ARHGAP44, ARHGAP5, ARHGEF17, ARHGEF5, ASPA, ATP10B, ATP11A, ATP13A3, ATP7B, ATP8A1, ATP8B1, ATPSCKMT, BAG2, BCHE, BHLHE22, BORCS6, BRD2, C7orf57, CA7, CACNA1E, CAMK2N1, CAPN9, CASP7, CASTOR1, CCDC102A, CCDC92B, CCK, CCM2L, CDS1, CDX2, CDYL2, CEBPB, CEBPD, CFD, CHAC1, CHDH, CHRD, CHST7, CIDEA, CLCA1, CLEC19A, CLIC5, CMTM4, CMTM6, CNN1, CNOT12, CNTFR, COL16A1, COL1A1, COL9A1, CORO6, CPT1A, CRABP2, CRACD, CREB3L3, CRIP2, CRLF1, CRTAC1, CSRP1, CTXN1, CXADR, CYBRD1, CYP2C18, CYP2D6, CYP2U1, CYP3A5, CYP4A22, DAB1, DAPK2, DBN1, DCP2, DDIT4, DDR2, DDX60, DEGS2, DENND4C, DES, DGKE, DGKH, DGKQ, DHX29, DICER1, DNAI2, DNAJB5, DNAJC30, DOC2B, DOCK5, DOK6, DPEP1, DPP4, DPYSL3, DSCAML1, DYSF, EGFLAM, EHD2, EHHADH, EMID1, ENHO, ENPEP, ENPP3, ENTPD5, EPHA1, EPHX1, ERMP1, ESRRG, ETNK1, EVA1B, EVA1C, EXOC3L4, EXTL1, F2RL3, FABP2, FABP6, FAM110C, FAM124B, FAM181B, FAM43A, FAR2, FEM1C, FER1L6, FETUB, FGD4, FJX1, FKBP10, FLRT3, FMNL3, FNDC10, FOS, FOXC1, FOXD3, FRMD1, FSTL3, FZD2, FZD7, GADD45B, GAS2L1, GCH1, GDA, GDF11, GDF15, GDF6, GDPD4, GJB6, GK, GLIS2, GOLM1, GOLT1A, GPC1, GPC5, GPR153, GPR39, GPT2, GRM2, GSTA3, GUCA2B, GUCY2C, GYS2, H6PD, HAND2, HAX1, HEPACAM, HEPH, HES1, HEYL, HHLA2, HKDC1, HLX, HMCN1, HNF4G, HOXA1, HOXA2, HOXA9, HOXD9, HPGD, HPGDS, HSD17B1, HSPB1, HSPB8, HSPG2, ID4, IFI6, IFNLR1, IGFBP4, IGFBP5, IL22RA1, ILDR1, IMP3, INAFM2, IPMK, IQCM, ISL2, ISYNA1, ITGA2B, JUND, KBTBD11, KCNH2, KCNJ16, KCNK5, KCTD21, KIF13B, KIF14, KIRREL1, KLB, KLHDC8A, KLHDC8B, KY, LAMB2, LCORL, LEAP2, LETM1, LIPI, LMBRD2, LMOD1, LOXL1, LOXL3, LOXL4, LRFN1, LRRC15, LRRC19, LRRC61, LZTS1, LZTS2, MACC1, MALRD1, MAN1A1, MAN1A2, MAP3K12, MAP3K15, MAP3K7CL, MAP7D1, MARVELD3, MAT2A, MCAM, MGAT1, MGAT5, MICAL2, MIOX, MLN, MMP9, MN1, MOCOS, MOCS1, MOGAT2, MOGS, MRPS28, MSC, MSMB, MTSS2, MTTP, MYL9, MYO6, MYO7B, MYOCD, NACAD, NANOS1, NAV2, NBEAL1, NCS1, NDFIP2, NDRG4, NDUFAB1, NECTIN4, NEFH, NEXMIF, NFX1, NHLRC2, NHSL2, NKIRAS1, NKX2-3, NKX3-2, NLGN3, NMNAT3, NOS3, NPPC, NPTXR, NPW, NR4A1, NR5A2, NTMT2, NTN3, OGFRL1, OLFM1, OLFM2, OLFML3, P3H1, P3H2, P3H4, PALM, PALMD, PANK3, PARD6B, PARP11, PCGF3, PCGF5, PCSK5, PDE1B, PDE4C, PDE4DIP, PDLIM7, PDXK, PDZK1, PEAR1, PGAP1, PGF, PHIP, PHLDB1, PHLPP2, PLA2G4B, PLCG2, PLCH2, PLCXD2, PLEKHA7, PLEKHS1, PLPPR3, PLS1, POPDC2, POU6F1, PPARA, PPL, PPM1F, PRELP, PRKG2, PRLR, PRODH, PRPH, PRRX2, PRSS12, PSEN1, PTBP3, PTGDR, PTGER2, PTK7, PTPN20, PTPN3, PTPRJ, PYROXD2, RASGEF1C, RASSF6, RAX, RBM47, RBP1, RBP2, RFK, RHPN1, RIMBP2, RIMS3, RMDN2, RO60, RORC, RRS1, RTN2, RTN4RL2, RUSC2, S100B, SACK1B, SACK1F, SAMD8, SCARF2, SDK2, SDR16C5, SDSL, SEMA4C, SEMA5A, SEMA6B, SEMA6C, SERPINB1, SERPINB5, SFT2D3, SH2D4A, SHE, SHISA4, SHROOM4, SI, SLC10A2, SLC13A1, SLC15A1, SLC16A5, SLC16A9, SLC1A1, SLC22A15, SLC22A31, SLC22A4, SLC22A5, SLC25A48, SLC26A2, SLC26A3, SLC27A3, SLC31A1, SLC35A3, SLC35E4, SLC35F5, SLC35G1, SLC38A8, SLC3A1, SLC45A4, SLC4A4, SLC5A1, SLC5A11, SLC60A2, SLC6A19, SLC6A4, SLC7A9, SLC9A2, SLC9A3, SMIM5, SMPD3, SMTN, SNTA1, SNX13, SOAT1, SOX18, SP5, SPEG, SPP1, SPTBN5, SRD5A1, SRL, SRPX2, ST3GAL5, STEAP1, STRN, STYK1, SULT1C3, SUSD2, SYNC, SYNPO, SYT10, SYTL5, TAFA3, TAGLN, TBC1D24, TBX1, TCF7L1, TESPA1, TET2, TIMP2, TINAG, TLCD2, TLE2, TLR3, TMEM125, TMEM132A, TMEM158, TMEM37, TMEM41B, TMEM59L, TMEM86A, TMIGD1, TMPPE, TMPRSS7, TMT1A, TNFRSF25, TOX, TPBGL, TPPP, TPPP3, TRABD2B, TRADD, TRIM2, TRIM25, TRIM36, TRPM5, TRPM6, TSPAN1, TTPA, TUBA4A, TUFT1, UBE2M, UGT2A3, UGT8, UNC5D, UNC93A, UPP1, USF3, VAMP2, VASN, VPS37D, VSTM2B, WNK2, XDH, XPNPEP2, YES1, ZBTB21, ZBTB34, ZFP2, ZNF467, ZNF503, ZNF507, ZNF654
Column: mmc6.xlsx-SS0_45_vs_SY0_45-Unnamed_4
Caption: Multimedia component 6

Genes (28): BCL2L14, C2CD5, CAND1, COPG2, DENND5B, DLD, FGFR1OP2, GNPTAB, HBP1, HDHD5, KICS2, KIF21A, KLHDC10, KRAS, MYH9, NUP50, PICK1, PLXNB2, PUS7L, SACK1F, SCAF11, SLC25A3, STK38L, TBC1D15, TMTC3, TXNRD1, USP6NL, WASHC4
Column: mmc7.xlsx-Hub_gene_list-Hub_gene_list_in_WGCNA
Caption: Multimedia component 7

Genes (24): ARHGEF17, CCDC102A, CORO2B, CRTAC1, DDR2, ECE2, GPR162, HAND2, HOXA9, IGFBP5, IL11RA, ILK, ISL2, LZTS2, MAB21L2, MEIS1, NHSL2, NPR2, PGF, SLIT1, TESK1, TMEM158, TMEM35A, TPM2
Column: mmc7.xlsx-Hub_gene_list-Unnamed_1
Caption: Multimedia component 7

Genes (30): ARID2, ATP9B, BRD9, CAPN7, CBLB, CDK17, COG3, COG5, DNAJC13, DNM1L, DZIP1, GCC2, GOLGA4, IRAK4, KIN, LTN1, MED14, MIOS, PPM1H, SCIN, STK38L, STT3B, TBK1, TDG, TPP2, TRAPPC10, USP9X, WAC, WASHC4, YME1L1
Column: mmc7.xlsx-Hub_gene_list-Unnamed_2
Caption: Multimedia component 7

Genes (12): AMBP, CHRNG, CPSF4L, CSF3, EMX2, FBXW10B, HAS3, HPCA, NCAN, NOTO, TNNI1, TRIM55
Column: mmc5.xlsx-ON_genes-Unnamed_9
Caption: Multimedia component 5

Genes (9): AMBP, BCAN, CSF3, KCNA10, NCAN, PSCA, SNTN, SP7, TNNT2
Column: mmc5.xlsx-ON_genes-Unnamed_10
Caption: Multimedia component 5

Paper: PMC9136271 (part 3 of 3)
